Paper: PMC11959599
Source: Rummagene, which extracts columns of genes from supplementary tables. Genes are given as human symbols even where the study used another organism, and not in the table's order.

Column: np5c00019_si_001.pdf-17-C9
Genes (8): C12orf57 C2 C3 C4A C5 C6 PLAC8 SUPT20H

Column: np5c00019_si_001.pdf-18-Unnamed_1
Genes (9): C12orf57 C2 C3 C4A C5 C6 C9 PLAC8 SUPT20H

Column: np5c00019_si_001.pdf-21-Unnamed_1
Genes (7): C2 C3 C4A C5 C6 C9 PLAC8
